Gene lists read by software from the paper's tables and supplementary files (Rummagene). Names were converted to human gene symbols, whatever the organism studied; row order is not kept.

Genes (7): IL10 IL7 IL4 IL5 IL13 IL2 IL6
Column: v1.xml-Table_II-Unnamed_0

Paper: PMC2851636
